Source: Rummagene, which extracts columns of genes from supplementary tables. Genes are given as human symbols even where the study used another organism, and not in the table's order.

Genes (9): TLE1 KRT77 NPDC1 TSPAN2 RNASEH2C ZNF69 RFTN1 OTP ZFTRAF1
Column: Table_1.xlsx-S3-Cavalli_WNT-Unnamed_12
Caption: using the gene annotations from the 450k probe annotation information for genome hg19 ( **Supplemental Tables 1**)  Click here for additional data file

Genes (922): RTKN MTARC2 KRT77 TBXA2R OSCP1 TNFAIP8 FBXO47 DIP2B ZCCHC14 TWIST2 DACT3 TEKT4 FBXL16 MRPL48 C9orf50 BTNL9 FAM110D C1orf105 HAPLN4 FAAP20 TRIM36 SLC26A11 CGAS RXRB PLCG1 DEFB127 PIAS2 PHLDA2 ENO2 COQ8A OR6K3 SYT10 SUN1 LRAT USP29 BCAM HAUS5 GRIN1 ICAM5 C19orf18 C2orf68 DUOX1 TSPAN31 BCKDK POLL CIDEA TMED1 GJB2 CCND3 BIRC5 STK10 SLC9A2 RWDD2B DTNBP1 PPP1R3B NFATC4 CAVIN3 NXN MIER2 KCNJ9 WIF1 OR52N2 COL25A1 ZNF169 KCNA5 MED1 SALL3 ADGRG7 WFDC2 PARD3B MUS81 OTP ATP8B3 RBM46 PRRT4 OR52B6 MDH1B RASGRF2 NAT16 CYP4F22 WNK4 EHF GTF2H1 NPAS3 TRPC3 SLC9B1 LIG1 SEPHS1 GMPR2 ALK CPNE8 PRRC2A SNAPC2 LMF1 SYCP2 ICE1 GRM2 LPAR2 BHLHE40 GNA11 INO80C ZNF576 MMP16 SNX3 ATP6V0D1 PTCHD3 SH2B3 PHF19 GPN1 AMDHD2 GIPC2 HOXB13 DNAJC3 TLR2 STX11 DDX55 LRRC47 COMMD3 DPYS MEIS2 FAM241A SP7 GPT PARP14 PDE4B MAP3K5 HLA-DMB SLC10A4 CFAP46 TRIM31 COX7A2 PCP2 VGLL2 ENO1 NECTIN4 JAK3 USP35 LUM PRKAB2 PLAGL1 KRABD3 LOXL3 RUNX3 AGRN APOA5 OPLAH ACTG1 STAU2 RP1 BFSP2 PYCR2 LTBR TH CHAMP1 ATXN1L RAB8A SP6 DGKA CMIP FKBP1B ATF4 BRME1 MIS18BP1 ZNF589 DDX43 ATP10D SLC26A5 SHANK2 PRSS22 JPH2 ALG14 MYH2 PAQR8 SETDB1 NEUROD6 CKM TFDP1 UBE3D ANKRD30BL NDUFA13 SYDE2 ATG4C TAF4 NPEPPS TLX2 JMJD1C POMC KCNMB4 HOXA7 SACK1H SALL1 IKZF1 REM1 PRKCZ B3GALT4 TOMM40 CTNNBIP1 NOSIP DNAAF3 SMIM19 TEX14 RPS15A MAPK4 TMOD1 TG ZNF264 OR52N1 VPS28 RELB ZNF311 NKAPL RYR2 TAC1 HPCAL1 ZNF280D GSDME SLC60A2 EYA4 PIGY SEZ6 TRIM54 COBL SH3PXD2A HLA-DQA2 GLI4 GBE1 MSH3 OR56A3 SUMF1 CRKL TMEM209 TSSC4 LCK PFKP EIF4E LSP1 COPZ2 HBA2 SRRM3 DACH1 BMS1 DGKH MRPS34 UNK ADAP1 COL9A3 MGMT NDUFAF1 ZFTRAF1 ACOX3 ZNF532 SRP68 KIAA0825 KREMEN1 NEUROG1 GRAMD1B TNNT1 POMK F12 TPCN2 RPS3A ITPRIPL2 CASR KIF21B CTBP1 BSN POLR1E PER3 VWF BCL11B PKD2L2 BMP8B SDF4 ZNF232 MCMDC2 PCDHA1 TTC14 NDUFB6 CRTC3 CBX2 NXPH4 CLSTN1 UBE2Q2 ZFPM1 ASIC2 RPL6 SLC17A7 ACER2 SMIM24 CPLX1 DEXI TAPBP RNF168 ESRRG UVSSA SPTB POM121L2 PLLP ZC3H4 RPS7 SEC14L2 OBSCN SLC4A9 ZNF570 CCDC14 CNGB1 ZNF365 ITGAL LRRC8A SCG2 GPM6A MATN4 KCNAB2 SLC25A19 NPDC1 ZNF837 ZNF219 L3HYPDH BRCA1 MZF1 RPRD1B CACNA2D1 MYO1C CYS1 UBAP2 CFD C12orf56 PLEKHF2 STK24 RILPL1 GAB4 TMEM263 CROCC SFRP2 FBRSL1 BTBD6 QNG1 TIAL1 HDDC3 DNAJC12 PCSK2 ADRA1D TNFRSF10A PSRC1 WDR48 NUP58 KLHL35 IGDCC4 LTN1 FBXL5 LYPD6B OTUD7A PRR23A ARMH1 NSUN2 CSNK1D GUCY2C GPR78 PRR23B PDE4D ASZ1 LRRC61 FBXL12 SEC61G PKLR RAC2 PIGZ MOGAT3 TNNI3 ATP5MC2 DPEP1 CDO1 APCDD1 FOXN3 AURKC TSSK6 SLC1A6 SHLD2 CACNB2 PCDHAC1 TMEM179 IMPDH1 RHOBTB1 GOLGA5 QSOX1 ARF1 USP3 CUX1 ZIK1 TMEM134 EGR2 RIPPLY3 BBX BCL3 RCAN2 GPR132 ARHGAP44 SEC14L5 PSPH RAB33B MGLL ADCYAP1R1 STXBP2 SOCS6 ZIC4 CCNP PPP1R3G NRG3 CCDC97 CILP2 PTER RNF144A GNAL GBGT1 TMEM216 PRDM8 CRISP2 GPX1 TERT PRKCG SHISA7 DMRT2 BCL2L10 ACTR3C THBD RHOU TEX2 ZNF839 ARID1B KLHL42 TMEM171 RRP1B TEAD4 GLIPR1L2 SLCO3A1 AP2B1 SLMAP FAM168A YARS2 TMEM128 GEM S100A12 FOXP1 NMNAT3 NLRP2 NHLRC1 TEX30 LRRK1 DSC3 MTHFSD NXNL1 ZC3H10 NICN1 GRM8 MIER1 SAMM50 CDK18 TRIM34 SNX33 UXS1 MAP3K20 CSTL1 ANGEL1 RIN3 BMI1 SDHAF1 NLRP14 RWDD2A SKP1 TMEM151A ABLIM2 KCNH2 MSH4 EBF3 TCP11 ITSN2 BORCS7 H4C1 HLA-G C15orf40 SLC60A1 MRM3 DNPH1 SHISA6 TARS3 TRPS1 TSPAN11 ZNF718 ZBTB16 SYNPR HOMER2 MTUS1 RPL27A AMH COL9A1 NHSL3 EEIG1 MTHFD1L PPP2CB MACF1 H2AJ OR52E8 MT1X CD74 UBLCP1 HSPA6 UBE2D3 CDH3 ARHGEF12 ASB5 ANXA3 CH25H DLEU7 PCDH9 CALHM3 TP73 FASTK PRR23C PCDHGA2 ALDH7A1 PI4KB NBEA ERP29 CTBS MAP4K1 BCAS3 EPHX4 SYBU GPR37 RBM20 PGR TAF7 CDH8 OSBPL5 EPS15 FAM120A F2RL2 GLB1L3 PIK3C2B SCAND3 TMEM232 ANAPC7 PIANP GPR4 LRIF1 GRINA C6orf89 AMIGO3 TDRD12 DIABLO PAK5 UBALD1 PSTK GDI2 MDM4 CD160 CDK6 SLC45A3 CD70 CSNK2A1 ZNF133 MYF5 PAPLN FAM24B PDZD8 HMGXB3 HNRNPF AP3S2 SMAD2 CACYBP FAM135B DIAPH1 EXOC3L2 ALX1 SLC25A39 PLOD2 ETS1 GJA3 MMACHC ZFR2 TACSTD2 ZNF214 C3 NEIL1 TTC24 WDR90 TRERF1 NAF1 PRDM9 TEX55 MSTN ERN2 VAPB DHRS3 THUMPD3 FGD3 GTF2A1L KCNK17 FBXW12 SLC6A4 LYPD4 FBXO21 SLC5A2 KEL CATSPER1 PLEKHA2 FLOT1 PSME3 EIF2B3 DCBLD1 SLC6A6 KREMEN2 PPFIA4 GALM MEF2C MPDU1 SPAG6 BTN3A3 TMC8 IGF2BP2 FHIP2B NRXN2 NABP2 ATP10A UNC45A EMILIN2 MTARC1 SYN2 BRCA2 IRAK3 CARS2 COL14A1 OR52L1 EPS8L2 OR56A4 SIM2 RGL1 TBCD RIOK3 TSPAN2 BOLL YWHAQ CKAP5 CACNA1A SPACA1 KCNQ1 RNASEH2B ACTL9 ATG5 NCAN CDC14B SYNE1 TBC1D15 LRTOMT LGALS8 PTPRN2 SCIN LAT ZNF843 AMOTL1 CAVIN1 GPRC5A NAB1 ZNF69 NFASC SOX30 RBPJ TMEM121 PRXL2A AMDHD1 IL6R KPNA1 SLC6A18 KAT8 PRSS16 GTF3A IHO1 ARHGEF2 TCHH MMADHC MAPK1 PLEKHM2 LRRC2 PHETA2 RPLP1 SLC16A12 COX19 LUC7L NECAB1 GJB6 SLC49A4 ANKRD11 CYP1A1 GPANK1 MACROD1 LPIN1 ELOVL4 STOM MMRN2 TMEM176B OSR2 KIAA0930 P3H4 CLP1 DIP2C OXSR1 VPS37B PTGDR SAFB2 DLK1 ZNF281 SGK3 LHX8 ISOC2 ABCA7 MEIOC IGFBP3 CD68 SLC12A4 BRSK2 OSMR CERS4 SMTN WDR1 ACSBG2 STPG1 PPIF RASSF8 SHROOM3 SHANK3 FGFR2 C2orf81 MTCL3 FOXN4 TM4SF5 GLI3 CACNA1H SPMAP1 TRIM17 TBC1D1 RBPJL ASCL2 UPF2 MORN4 BCAS4 NEIL2 PTGER3 ZFAT RXFP3 PEX10 ADAMTS20 CRYL1 STEAP2 SPO11 IKZF3 FEV WT1 TTC13 MYRF MTNR1A DZIP1L ADGRB2 HLA-DQB2 RABL6 F10 SOD3 UGT1A10 GLRX FBXO31 TNFSF9 RNF212 DLGAP2 ESYT3 LTK ABTB2 HAX1 DYRK2 CTU1 PAFAH1B2 VWA2 PACSIN1 RPS6KC1 XYLB H2BC12 MARCHF3 KLHL40 PTPRQ LEPR ACRBP PTPRM DIO3 OR51I1 GTF3C3 DLG2 CCT7 SSH1 MTLN IGF2BP3 RFX4 KIF1B FIGNL1 PRAME TEKTL1 SH3BP4 ADGRA2 RGS10 OR56A5 EIF4A1 SOFU1 FAM228A JAG2 THAP11 LTB4R CENPM CBX8 NES ARL5C GRB2 SPICE1 OSCAR GDF6 LAMA2 BEST2 DNAJC10 CTTNBP2NL EHD2 C9orf43 FKBP9 NSMCE1 MARVELD1 TBPL2 GSTO2 CPLANE1 PARD3 HTR7 ST7 CMTM8 CTSZ OTOF GREB1L RPS6KA4 PRR18 RBM4B ERICH5 DENND2C TMEM87A G0S2 STMN1 HMGCS1 ARHGEF11 PHF20 NPHS2 DPPA5 GRHL2 SYT5 RPS23 EPS8L1 BOLA1 TLE1 MLNR WNT5A SPRR2F TTK GLS2 RASIP1 RFTN1 CYP1B1 TMEM243 CLNS1A PTDSS2 MKRN2 RCAN1 TNIP2 ATP9B DCHS2 DOK1 SRP9 PAX2 C2CD4B NEFL HHEX ALKBH3 CATSPERQ ATP6V1G1 HOXB1 PTPRE RHOD SYCP1 COX16 RNF19A ZBTB44 CSTF1 SAPCD1 BLCAP PXDNL GLB1L NR3C1 SIM1 RCCD1 ZAR1 TSPAN1 EBF4 CDYL CTC1 ZPBP2 DNAJC14 DENND1B RPS6KL1 TBX15 PPP6R2 RASGEF1C RNASEH2C NEURL3 ELOB TRRAP SPTBN1 B3GNT6 PSMB2 TBC1D16 OR51Q1 RNF150 CDC50B
Column: Table_1.xlsx-S10-Cerebellum-Unnamed_8
Caption: using the gene annotations from the 450k probe annotation information for genome hg19 ( **Supplemental Tables 1**)  Click here for additional data file

Genes (6): CTTNBP2NL TLE1 RFTN1 RNASEH2C NPDC1 ZFTRAF1
Column: Table_1.xlsx-S11-Cavalli_SHH_alpha-Unnamed_10
Caption: using the gene annotations from the 450k probe annotation information for genome hg19 ( **Supplemental Tables 1**)  Click here for additional data file

Genes (6): YARS2 NAB1 TSPAN2 NPDC1 ZNF69 RFTN1
Column: Table_1.xlsx-S13-Cavalli_SHH_gamma-Unnamed_10
Caption: using the gene annotations from the 450k probe annotation information for genome hg19 ( **Supplemental Tables 1**)  Click here for additional data file

Genes (23): SOCS6 SALL2 YARS2 VAT1L CEP112 NPDC1 GBE1 OTP RAB33B SHANK3 TMCC2 EIF4EBP1 RNASEH2C ZSWIM5 NAB1 ZFTRAF1 RAB12 UGDH KRT77 TLE1 RFTN1 ZNF69 CACNG8
Column: Table_1.xlsx-S14-Cavalli_SHH_delta-Unnamed_10
Caption: using the gene annotations from the 450k probe annotation information for genome hg19 ( **Supplemental Tables 1**)  Click here for additional data file

Paper: PMC10080161
